Paper: PMC12102416
Source: Rummagene, which extracts columns of genes from supplementary tables. Genes are given as human symbols even where the study used another organism, and not in the table's order.

Column: 42995_2025_298_MOESM1_ESM.docx-1-genename
Genes (68): ACOT7, AGK, ALDH7A1, APLF, ARMC6, ATF7IP, BMAL1, C2CD5, CCNL1, CCNY, CDAN1, CENPE, CFDP1, CLRN3, COG8, DDX20, DDX51, DNMBP, DTX2, DXO, EIF3A, EMC7, FANCM, FAR1, FHOD3, FLOT1, GCM2, GLRA3, HPF1, HSPA1A, IFT54, IPPK, KIF3B, KIF4B, MOCOS, MTX1, NEFH, NLRC4, NUDT15, NXN, OCRL, OPLAH, PEG3, PKD1, PTGR1, PTH1R, PTPRC, RAB3GAP2, RAI14, RBMX2, RECQL4, RER1, RNF141, SDR9C7, SMYD4, SUFU, SYCP2, TAB1, TGIF1, THADA, TMC7, TMEM150A, TMEM171, TMPRSS15, TUT4, UTP6, XPO5, ZC3HC1
